Source: Rummagene, which extracts columns of genes from supplementary tables. Genes are given as human symbols even where the study used another organism, and not in the table's order.

Genes (11): BBS9, C12orf57, C2, C3, C4A, C5, C6, C7, C9, PLAC8, SUPT20H
Column: toxins-14-00796.nxml--Strain_Number
Caption: the atypical CPB2 protein was evidenced by variable OD450 values among the selected MAbs (**Table 1**)  Reactivity variations among 5C11E6, 2G3G6, 4E10E11 and conformation-dependent 23E6E6 MAbs in sELISA 15C11E6C1C2C3C4C5C6C7C8C9C10C11C12C13C14C15C16C17C18C19

Paper: PMC9693285
